Paper: PMC6054402
Gene lists read by software from the paper's tables and supplementary files (Rummagene). Names were converted to human gene symbols, whatever the organism studied; row order is not kept.

Column: pone.0201046.s001.xlsx-ElasticNetResults_732_txt-FEATURE
Caption: lines, and thus lack of response was not conclusive (Figs 1 and 2 and **S1 Dataset**)  Linear regression Elastic Net results.The linear regression Elastic Net was used to obtain a multivariate model of the drug response across all cell line tested. We used Tissue of origin (Tis), Copy Number (CN), RNA expression data and mutation (MUT) data as input together with IC50s. Genes are stratified based on sensitivity to MN-anti-miR10b.(XLSX)  Click here for additional data file
Genes (227): ACADVL ACTN1 AFF2 AFMID ALG2 ALKAL2 ALOX5 ANKLE1 ANKRD13A ANKRD9 ANXA2 APBB1IP APMAP APP ARL11 ARPP21 ATP6V1G2 BACH2 BCL7A BCO1 BCOR BFSP1 BHLHE40 BLVRA BSG BTK C21orf58 C9orf57 CA10 CAMLG CBX5 CBY1 CCDC69 CCM2L CCNG2 CCNJ CD19 CD276 CD63 CD72 CD79A CD79B CHEK1 CHERP CHPF CIAO3 CLDN11 CLEC4A CNOT8 COL25A1 COL7A1 CTSA CTSB CXCR4 CYFIP2 CYRIA DCDC2 DCK DCP2 DDN DDOST DHX32 DOCK2 DOK3 DTX1 DYNC1LI2 E2F8 ELL3 EMC7 ERLEC1 ESPL1 EZH1 FAM117A FBL FCHO1 FCHSD2 FKBP5 FLI1 FNDC3B FUCA2 GAL3ST3 GALNT14 GATD1 GDF15 GPC1 GRAP GSS H4C2 HAUS5 HCFC1 HEXB HINFP HMGB2 HMHB1 HNRNPA1L2 HOXA3 HSP90B1 HSPA5 IGF2R IGLL1 INPP5B IRAG2 ITFG1 ITPRIPL2 JADE1 KBTBD8 KDELR2 KDM1B KLRG1 L3MBTL4 LEMD3 LGMN LIMD2 LMNA LRIG3 LRRN4 LTB MACROD2 MANBAL MAP3K7CL MATR3 MBTD1 MCTS1 MEAF6 MEX3B MFNG MICALL2 MILR1 MRE11 MSL3 MSR1 MYB NAP1L1 NIBAN3 NKAPD1 NLRC3 NOG NRGN OLFML2A P2RX2 P4HB PAX5 PDE11A PIGT PIK3AP1 PIR PLOD1 PLOD3 PLS3 POLH POMGNT1 PON2 POU2F2 PPIB PPM1D PRKX PSAP PTHLH PTPN18 PTPRCAP PTPRT QRSL1 RAB1A RAG2 RAN RBMX RNF11 RPN2 RPRML RPUSD4 S100A11 S100A6 SAC3D1 SAFB SAP30 SARNP SASH3 SELENOW SEMA4D SERPINA9 SH2D4B SIGLEC10 SIT1 SLC31A1 SLC7A11 SMARCC2 SNX22 SPIB SRXN1 SSH1 ST6GALNAC2 SURF4 TBC1D10C TBCC TCL1A TFG TLR9 TMED10 TMED4 TMEM131L TMEM138 TMEM168 TMEM18 TRANK1 TTI2 TTLL6 UBTF UNC50 UPP1 UQCRB USP49 VNN2 VPREB1 VPREB3 WFIKKN2 YAF2 YPEL1 ZAR1L ZBTB18 ZBTB44 ZC3H10 ZCCHC7 ZNF254 ZNF385B ZNF671 ZNHIT3 ZSCAN12
